Paper: PMC12238561 (part 12 of 17)
Source: Rummagene, which extracts columns of genes from supplementary tables. Genes are given as human symbols even where the study used another organism, and not in the table's order.

Column: 42003_2025_8460_MOESM2_ESM.xlsx-IDs_S23_LF_C1_24h-Unnamed_5
Genes (1463): AARS1, AARS2, ABAT, ABCA13, ABCB7, ABCD3, ABCE1, ABHD10, ABHD14B, ABI1, ACAA1, ACAA2, ACAD9, ACADM, ACADS, ACADSB, ACADVL, ACAT1, ACAT2, ACBD3, ACBD5, ACIN1, ACLY, ACO1, ACO2, ACOX1, ACP1, ACSF2, ACSL1, ACSL3, ACSL5, ACSS1, ACSS2, ACTB, ACTN1, ACTN4, ACTR1A, ACTR2, ACTR3, ACY1, ACY3, ADA, ADAM9, ADD1, ADD3, ADGRG7, ADH1C, ADH5, ADH6, ADPRS, AFDN, AFG3L2, AGFG1, AGMAT, AGPS, AGR2, AGR3, AGRN, AHCY, AHCYL2, AHNAK, AHNAK2, AHSA1, AIFM1, AIMP1, AK1, AK2, AK3, AK4, AKAP9, AKR1A1, AKR1B10, AKR1C1, AKR7A2, AKR7A3, ALB, ALDH16A1, ALDH18A1, ALDH1A1, ALDH1B1, ALDH2, ALDH3A1, ALDH3A2, ALDH6A1, ALDH7A1, ALDH9A1, ALDOA, ALDOB, ALDOC, ALYREF, ANK2, ANKS4B, ANP32A, ANP32B, ANPEP, ANXA1, ANXA10, ANXA11, ANXA13, ANXA2, ANXA3, ANXA4, ANXA5, ANXA7, AP1B1, AP1G1, AP1M2, AP2A1, AP2B1, AP2M1, AP3B1, AP3S1, APAF1, APEH, APEX1, APMAP, APOA4, APOL2, APPL2, APRT, ARCN1, ARF3, ARF4, ARFGEF1, ARHGAP1, ARHGAP18, ARHGDIA, ARHGEF16, ARL6IP5, ARL8B, ARMC1, ARPC1B, ARPC2, ARPC3, ARPC4, ARPC5, ARPP19, ARRB1, ASL, ASPH, ASS1, ATAD3A, ATIC, ATL3, ATP13A1, ATP1A1, ATP1B1, ATP1B3, ATP2A2, ATP5F1A, ATP5F1B, ATP5F1C, ATP5F1D, ATP5MG, ATP5PB, ATP5PD, ATP5PF, ATP5PO, ATP6V1A, ATP6V1C1, ATP6V1E1, ATRN, ATXN2L, BAG6, BAIAP2L1, BANF1, BAX, BCAP31, BCAS1, BCLAF1, BDH2, BIRC6, BLVRB, BPHL, BPNT1, BRI3BP, BSG, BUB3, BZW1, BZW2, C1orf116, CA2, CAB39, CACYBP, CAD, CALM1, CALML4, CALR, CALU, CAMK2D, CAMK2G, CAND1, CANX, CAP1, CAPG, CAPN1, CAPN2, CAPNS1, CAPRIN1, CAPZA1, CAPZA2, CAPZB, CARMIL1, CARS1, CASK, CASP3, CAST, CAT, CBR1, CC2D1A, CCAR1, CCAR2, CCDC25, CCDC47, CCDC6, CCT2, CCT3, CCT4, CCT5, CCT6A, CCT7, CCT8, CD2AP, CD47, CD59, CD63, CDC37, CDC42, CDC5L, CDH1, CDH17, CDHR2, CDHR5, CDK5RAP3, CDK9, CDKN2AIP, CES2, CFL1, CGN, CHCHD3, CHGA, CHMP1A, CHMP2A, CHMP4B, CHORDC1, CKAP4, CKAP5, CKMT1B, CLCA1, CLDN3, CLIC1, CLINT1, CLMN, CLTA, CLTB, CLTC, CMAS, CMBL, CMPK1, CNDP2, CNN2, CNN3, CNOT12, CNP, CNPY2, COG4, COL17A1, COMT, COPA, COPB1, COPB2, COPE, COPG1, COPS2, COPS4, COPS5, COQ6, COQ9, CORO1B, CORO1C, CORO7, COTL1, COX4I1, COX5A, COX5B, COX6B1, COX6C, COXFA4L3, CPD, CPNE3, CPOX, CPS1, CPT1A, CPT2, CRACD, CRAT, CRK, CRKL, CRYBG2, CRYL1, CRYZ, CS, CSDE1, CSE1L, CSNK1A1, CSNK2A1, CSRP1, CSTB, CTBP1, CTNNA1, CTNNB1, CTNND1, CTSB, CTSC, CTSD, CTSE, CTSH, CTSS, CTSZ, CTTN, CUL3, CUL4B, CXADR, CYB5A, CYB5B, CYB5R3, CYBRD1, CYC1, CYCS, CYFIP1, CYP2S1, CYP51A1, CYRIB, DAD1, DARS1, DARS2, DAZAP1, DBI, DBNL, DCPS, DCTN1, DCTN2, DCTN3, DDAH1, DDAH2, DDB1, DDC, DDOST, DDX1, DDX17, DDX39A, DDX3X, DDX5, DECR1, DEK, DGAT1, DGLUCY, DHCR7, DHRS11, DHRS4, DHX15, DHX9, DIABLO, DIAPH1, DKC1, DLAT, DLD, DLST, DMBT1, DNAH8, DNAH9, DNAJA2, DNAJB1, DNAJB11, DNAJC3, DNM1L, DNM2, DNPEP, DPM3, DPP3, DPP4, DPP7, DPYSL2, DSC2, DSG2, DSP, DST, DSTN, DTYMK, DUSP3, DYNC1H1, DYNC1I2, DYNC1LI1, DYNC1LI2, ECHS1, ECI2, EEA1, EEF1A1, EEF1B2, EEF1D, EEF1G, EEF2, EFHD2, EHD1, EHD4, EHHADH, EIF2S1, EIF2S2, EIF2S3, EIF3A, EIF3B, EIF3CL, EIF3E, EIF3F, EIF3H, EIF3I, EIF3J, EIF3L, EIF3M, EIF4A1, EIF4A3, EIF4B, EIF4G1, EIF4G2, EIF4H, EIF5A, EIF5B, EIF6, ELAVL1, ELOB, ELOC, EMC1, EMD, EML2, EML4, ENO1, EPB41L1, EPB41L2, EPB41L3, EPCAM, EPHX1, EPHX2, EPPK1, EPRS1, EPS8, EPS8L2, EPS8L3, ERAP1, ERGIC1, ERLIN2, ERMP1, ERO1A, ERP29, ERP44, ESD, ESYT1, ESYT2, ETFA, ETFB, ETFDH, ETHE1, EWSR1, EZR, F11R, FABP1, FABP2, FABP5, FADS2, FAM120A, FAM162A, FAM3B, FAM3C, FARSB, FAS, FASN, FASTKD4, FAT4, FBL, FBLIM1, FBP1, FBXO10, FBXO2, FCGBP, FDFT1, FDPS, FDXR, FH, FHL2, FKBP1A, FKBP2, FKBP3, FKBP4, FLII, FLNA, FLNB, FUBP1, FUBP3, G3BP1, G6PD, GALC, GALE, GALM, GALNT1, GALNT7, GANAB, GAPDH, GARS1, GART, GATM, GBE1, GCLC, GCN1, GDA, GDI2, GET3, GFM1, GFPT1, GFUS, GGCT, GHITM, GLB1, GLG1, GLO1, GLOD4, GLRX3, GLS, GLUD1, GMDS, GMPPB, GNA11, GNA13, GNAI3, GNB1, GOLGA2, GOLGA4, GOLGB1, GOLM1, GORASP2, GOT1, GOT2, GPA33, GPD1L, GPD2, GPHN, GPI, GPS1, GPX1, GPX4, GRB2, GRHPR, GRIA1, GRIPAP1, GRPEL1, GSN, GSPT1, GSR, GSS, GSTA2, GSTK1, GSTM1, GSTM3, GSTO1, GSTP1, GTF2I, GUK1, H1-0, H1-4, H1-5, H2AC6, H2BC5, H3C12, H3Y1, H4C16, HADH, HADHA, HADHB, HARS1, HCCS, HDGF, HDLBP, HEBP1, HECTD3, HEXA, HEXB, HIBCH, HID1, HINT1, HIP1R, HK2, HKDC1, HLA-A, HLA-C, HMGA1, HMGB1, HMGB2, HMGCL, HMGCS1, HMOX1, HNF4A, HNRNPA0, HNRNPA1, HNRNPA2B1, HNRNPA3, HNRNPAB, HNRNPC, HNRNPD, HNRNPDL, HNRNPF, HNRNPH1, HNRNPK, HNRNPL, HNRNPM, HNRNPR, HNRNPU, HNRNPUL1, HNRNPUL2, HOOK2, HP1BP3, HPGD, HPRT1, HSD17B10, HSD17B11, HSD17B12, HSD17B2, HSD17B4, HSD17B8, HSDL2, HSP90AA1, HSP90AB1, HSP90B1, HSPA1A, HSPA4, HSPA5, HSPA8, HSPA9, HSPB1, HSPD1, HSPE1, HSPG2, HSPH1, HTATIP2, HUWE1, HYOU1, IARS1, IARS2, IDH1, IDH2, IDH3A, IDH3B, IDH3G, IDI1, IFI35, IGBP1, IGF2BP2, IGF2R, IGFBP2, ILF2, ILF3, IMMT, IMPDH2, INF2, IPO5, IQGAP1, IQGAP2, IRGQ, IST1, ITGA2, ITGA6, ITGB1, ITGB4, ITLN1, ITPA, ITPR3, IVD, JMJD1C, JPT1, JPT2, JUP, KARS1, KAT6A, KHSRP, KIF5B, KLC4, KPNB1, KRT1, KRT10, KRT18, KRT19, KRT2, KRT20, KRT6B, KRT7, KRT8, KRT86, KRT9, KTN1, L2HGDH, LAD1, LAMB1, LAMP1, LAMTOR2, LAP3, LARS1, LASP1, LBR, LDHA, LDHB, LEMD2, LETM1, LGALS3, LGALS3BP, LGALS4, LIMA1, LIN7C, LLGL2, LMAN1, LMAN2, LMNA, LMNB1, LMNB2, LMO7, LNPK, LOC102724023, LONP1, LPP, LRBA, LRP1, LRPAP1, LRPPRC, LRRC47, LRRC59, LRRFIP1, LSS, LTA4H, LTF, LUC7L, LYN, LYPLA2, LYZ, M6PR, MACROH2A1, MANF, MAOA, MAOB, MAP2K1, MAP2K2, MAP4, MAP7, MAPK1, MAPRE2, MARCKS, MARCKSL1, MARK2, MARS1, MAT2A, MAT2B, MATR3, MAVS, MBOAT7, MCCC1, MCCC2, MCU, MDH1, MDH2, ME1, MESD, MGAM2, MIF, MISP, MLEC, MMAA, MME, MMUT, MOGS, MPI, MPST, MRPL12, MRPL15, MRPL22, MRPL34, MRPL37, MRPS2, MT-CO2, MTA2, MTAP, MTCH2, MTDH, MTHFD1, MTTP, MTX2, MUC1, MUC13, MUC17, MUC2, MUC3A, MUC6, MVD, MVK, MVP, MYCBP, MYH14, MYH9, MYL12B, MYL6, MYO15B, MYO18A, MYO1A, MYO1C, MYO1D, MYO1E, MYO6, MYO7B, MYOF, NACA, NAMPT, NANS, NAP1L4, NAPA, NAPRT, NARS1, NASP, NCBP1, NCKAP1, NCLN, NDRG1, NDUFA10, NDUFA13, NDUFA6, NDUFA7, NDUFA8, NDUFA9, NDUFB4, NDUFC2, NDUFS1, NDUFS2, NDUFS3, NDUFS4, NDUFS6, NDUFV1, NEB, NENF, NEU1, NHERF1, NHSL3, NIBAN2, NIPSNAP1, NIT2, NME1, NME2, NNT, NOMO3, NONO, NOP56, NOP58, NPC2, NPEPPS, NPM1, NPTN, NQO1, NSDHL, NSF, NSFL1C, NSUN2, NT5C3A, NUCB1, NUCB2, NUCLEOLIN, NUDC, NUDT16, NUDT21, NUMA1, NUP153, NUP35, OAS1, OAT, OCIAD1, OCIAD2, OCLN, ODAD3, OGDH, OLFM4, OPA1, OSBP, OTC, OVCA2, OXCT1, P4HA1, P4HA2, P4HB, PA2G4, PABPC1, PABPN1, PAFAH1B1, PAICS, PAIP1, PAK2, PAK4, PAPSS2, PARK7, PARP1, PARP4, PBDC1, PC, PCBP1, PCBP2, PCBP3, PCCB, PCK1, PCK2, PCMT1, PCNA, PCNP, PCYOX1, PDAP1, PDCD4, PDCD6IP, PDHA1, PDHB, PDIA3, PDIA4, PDIA6, PDLIM1, PDLIM2, PDLIM5, PDXDC1, PEBP1, PEPD, PEX11B, PFDN1, PFDN2, PFDN6, PFKFB2, PFKL, PFKP, PFN1, PGAM1, PGD, PGK1, PGLS, PGM1, PGM2, PGM3, PGRMC1, PGRMC2, PHB1, PHB2, PHGDH, PHPT1, PIGR, PITRM1, PKM, PKP2, PKP3, PLBD1, PLCB3, PLEC, PLIN3, PLOD2, PLOD3, PLPBP, PLS1, PLS3, PLXNB2, PML, PMM2, PMPCA, PNN, PNP, PNPO, POF1B, PON2, POR, POTEE, PPA1, PPA2, PPIA, PPIB, PPL, PPM1G, PPP1CB, PPP1CC, PPP1R12C, PPP1R2, PPP1R7, PPP2R1A, PPP2R2A, PPP3CA, PRDX1, PRDX2, PRDX3, PRDX4, PRDX5, PRDX6, PREP, PRKAA1, PRKAR2A, PRKCSH, PRKDC, PRMT1, PRPF19, PRPF3, PRPF6, PRPF8, PRPSAP2, PRR15, PRRC2C, PRXL2A, PRXL2B, PSAP, PSAT1, PSMA1, PSMA3, PSMA4, PSMA5, PSMA7, PSMB1, PSMB3, PSMB4, PSMB5, PSMB7, PSMC1, PSMC2, PSMC3, PSMC4, PSMC5, PSMC6, PSMD1, PSMD10, PSMD11, PSMD12, PSMD13, PSMD14, PSMD2, PSMD3, PSMD4, PSMD5, PSMD6, PSMD7, PSME1, PSME2, PSPC1, PTBP1, PTGR1, PTPRF, PXN, PYCARD, PYCR1, PYGB, QARS1, QDPR, QSOX1, RAB10, RAB11B, RAB14, RAB18, RAB1B, RAB27B, RAB2A, RAB3GAP2, RAB6A, RAB7A, RAC1, RACK1, RAD23B, RALB, RALY, RAN, RANBP1, RANBP2, RANGAP1, RAP1B, RAPH1, RARS1, RBBP4, RBM14, RBM25, RBM4, RBM47, RBM8A, RBMX, RBP2, RCC1, RCC2, RCN1, RDH11, REEP5, REEP6, REG4, RETSAT, RHOA, RIPK3, RNASE1, RNASET2, RNH1, RNMT, RNPEP, ROCK2, RPIA, RPL10A, RPL12, RPL13A, RPL14, RPL15, RPL17, RPL18, RPL18A, RPL19, RPL21, RPL22, RPL23, RPL23A, RPL24, RPL26, RPL27, RPL27A, RPL28, RPL29, RPL3, RPL30, RPL32, RPL34, RPL35, RPL35A, RPL36, RPL36AL, RPL38, RPL4, RPL5, RPL6, RPL7, RPL7A, RPL8, RPLP0, RPLP2, RPN1, RPN2, RPS10, RPS11, RPS12, RPS13, RPS14, RPS16, RPS17, RPS18, RPS19, RPS2, RPS20, RPS21, RPS25, RPS26, RPS27A, RPS27L, RPS28, RPS3, RPS3A, RPS4X, RPS5, RPS6, RPS6KA1, RPS6KA3, RPS7, RPS8, RPS9, RPSA2, RRBP1, RSL1D1, RTCB, RTN4, RTRAF, RUVBL1, RUVBL2, S100A10, S100A11, S100A14, S100A16, S100A4, S100A6, S100P, SACK1B, SAE1, SAFB, SAMHD1, SAMM50, SAR1B, SARNP, SARS1, SBDS, SCARB2, SCD, SCFD1, SCIN, SCO2, SCP2, SCRN1, SDHA, SDHB, SEC13, SEC16A, SEC22B, SEC23A, SEC23B, SEC23IP, SEC24C, SEC31A, SEC61A1, SEC61B, SELENBP1, SEPTIN11, SEPTIN2, SEPTIN7, SEPTIN9, SERBP1, SERPINB1, SERPINB5, SERPINB6, SERPINB9, SERPINH1, SET, SF3A1, SF3A3, SF3B1, SF3B2, SF3B3, SFN, SFPQ, SFXN1, SFXN3, SGPL1, SGTA, SH3BGRL3, SH3GL1, SHMT1, SHMT2, SI, SKIC8, SKP1, SLC12A2, SLC16A1, SLC25A10, SLC25A13, SLC25A24, SLC25A3, SLC25A5, SLC27A2, SLC2A1, SLC3A2, SLC4A4, SLC5A1, SLC67A1, SLC6A8, SMARCA5, SMC3, SMIM24, SMS, SND1, SNRNP200, SNRNP70, SNRPA, SNRPA1, SNRPB, SNRPD2, SNRPD3, SNX1, SNX12, SNX2, SNX3, SNX6, SOD1, SON, SORD, SPAG9, SPATS2L, SPINT1, SPR, SPTAN1, SPTBN1, SPTLC2, SQOR, SRC, SRI, SRP14, SRP54, SRP72, SRP9, SRPRB, SRRM2, SRRT, SRSF1, SRSF2, SRSF6, SRSF7, SSB, SSBP1, SSRP1, ST13, STARD10, STAT1, STAT3, STAU1, STIP1, STK39, STOM, STOML2, STT3A, STX7, STXBP2, STXBP3, SUCLA2, SUCLG2, SUGT1, SULT1A3, SUN1, SUPT16H, SURF4, SVIL, SWAP70, SYAP1, SYNGR2, SYNJ2BP, TACSTD2, TAGLN2, TALDO1, TARS1, TBC1D8B, TBCA, TBCB, TCEA1, TCOF1, TCP1, TECR, TES, TF, TFAM, TFF2, TFF3, TFG, TFRC, THEM6, THRAP3, TIMM44, TJP1, TJP2, TJP3, TKFC, TKT, TLN1, TM9SF2, TM9SF3, TM9SF4, TMCO1, TMED10, TMED2, TMED5, TMEM33, TMF1, TMPO, TMX1, TOM1, TOMM5, TOMM70, TOP1, TOR1AIP2, TP53I3, TPD52, TPI1, TPM1, TPM3, TPM4, TPMT, TPP2, TPR, TRA2B, TRAM1, TRAP1, TRIM25, TRIM28, TSPAN8, TST, TTC38, TTLL12, TUBA1C, TUBB, TUBB4B, TUFM, TWF1, TWF2, TXN, TXNDC5, TXNL1, U2SURP, UBA1, UBA2, UBA6, UBAP2L, UBE2K, UBE2N, UBE2V2, UBR4, UBXN1, UCHL3, UFL1, UGDH, UGGT1, UGP2, UGT1A1, UGT2B17, UMPS, UNC45A, UQCRB, UQCRC1, UQCRC2, UQCRFS1, UQCRH, USH1C, USO1, USP14, USP5, USP7, USP9Y, VAMP8, VAPB, VARS1, VASP, VAT1, VCL, VCP, VDAC1, VDAC2, VDAC3, VIL1, VILL, VNN1, VPS26A, VPS29, VPS35, VPS4B, VSNL1, VTA1, VWA5A, VWA8, WARS1, WASF2, WASHC2C, WASL, WDR1, WDR11, WWC2, XPNPEP1, XPO7, XRCC5, XRCC6, YARS1, YBX1, YTHDF3, YWHAB, YWHAE, YWHAG, YWHAH, YWHAQ, YWHAZ, ZG16, ZNF292, ZYX

Column: 42003_2025_8460_MOESM2_ESM.xlsx-IDs_S24_OPN_C1_24h-Unnamed_5
Genes (1430): AACS, AARS1, ABAT, ABCB1, ABCB7, ABCD3, ABCE1, ABCF1, ABHD10, ABHD14B, ACAA1, ACAA2, ACAD9, ACADM, ACADS, ACADSB, ACADVL, ACAT1, ACAT2, ACBD3, ACIN1, ACLY, ACO1, ACO2, ACOT9, ACOX1, ACSL1, ACSL3, ACSL4, ACSL5, ACSS1, ACSS2, ACTB, ACTN1, ACTN4, ACTR1A, ACTR2, ACTR3, ACY1, ACY3, ADA, ADAM10, ADAM9, ADD1, ADD3, ADGRG7, ADH1C, ADH5, ADSS2, AFDN, AFG3L2, AGMAT, AGPAT2, AGPS, AGR2, AGR3, AGRN, AHCY, AHCYL1, AHCYL2, AHNAK, AIFM1, AIMP1, AK1, AK2, AK3, AK4, AKAP9, AKR1A1, AKR1B10, AKR1C3, AKR7A2, AKR7A3, ALB, ALDH18A1, ALDH1A1, ALDH2, ALDH3A1, ALDH3A2, ALDH6A1, ALDH7A1, ALDH9A1, ALDOA, ALDOB, ALDOC, AMPD2, ANKS4B, ANP32A, ANP32B, ANPEP, ANXA1, ANXA10, ANXA11, ANXA13, ANXA2, ANXA3, ANXA4, ANXA5, ANXA7, AP1B1, AP1G1, AP1M2, AP2A1, AP2B1, AP2M1, AP3B1, AP3S1, APAF1, APEH, APEX1, API5, APMAP, APOA4, APOL2, APRT, ARCN1, ARF3, ARF4, ARFGAP2, ARFGAP3, ARFIP1, ARHGAP1, ARHGAP17, ARHGAP18, ARHGDIA, ARL6IP5, ARPC1B, ARPC2, ARPC3, ARPC4, ARPC5, ARRB1, ASL, ASPH, ASS1, ATAD3A, ATIC, ATL3, ATP13A1, ATP1A1, ATP1B1, ATP1B3, ATP2A2, ATP5F1A, ATP5F1B, ATP5F1C, ATP5F1D, ATP5MG, ATP5PB, ATP5PD, ATP5PF, ATP5PO, ATP6V1A, ATP6V1B2, ATP6V1C1, ATP6V1E1, ATXN2L, BAX, BCAP31, BCAS1, BCLAF1, BDH1, BDH2, BKGD, BLVRB, BOLA2B, BPNT1, BRI3BP, BROX, BSG, BTF3, BUB3, BZW1, BZW2, C1QBP, C1orf116, CA2, CAB39, CACYBP, CAD, CALM1, CALML4, CALR, CAMK2D, CAND1, CANX, CAP1, CAPG, CAPN1, CAPN2, CAPN5, CAPNS1, CAPRIN1, CAPZA1, CAPZA2, CAPZB, CARM1, CARMIL1, CARS1, CASK, CASP1, CASP3, CAST, CAT, CBR1, CC2D1A, CCAR1, CCAR2, CCDC47, CCT2, CCT3, CCT4, CCT5, CCT6A, CCT7, CCT8, CD2AP, CD46, CD59, CD9, CDC42, CDH1, CDH17, CDHR2, CDK5RAP3, CDK9, CDKN2AIP, CDV3, CES2, CFAP45, CFL1, CGN, CHCHD2, CHCHD3, CHGA, CHMP1A, CHMP2A, CHMP4B, CHP1, CKAP4, CKMT1B, CLCA1, CLDN3, CLIC1, CLIC4, CLINT1, CLMN, CLPB, CLTA, CLTB, CLTC, CMBL, CMPK1, CNDP2, CNN2, CNN3, CNOT1, CNOT12, CNPY2, COASY, COG4, COL17A1, COLGALT1, COPA, COPB1, COPB2, COPE, COPG1, COPS3, COPS4, COQ9, CORO1B, CORO1C, CORO7, COTL1, COX4I1, COX5A, COX5B, COXFA4L3, CPNE3, CPOX, CPS1, CPT1A, CPT2, CRAT, CRYBG2, CRYL1, CRYZ, CS, CSDE1, CSE1L, CSNK2A1, CSRP1, CSTB, CTC1, CTNNA1, CTNNB1, CTNND1, CTSB, CTSD, CTSE, CTSS, CTSZ, CTTN, CYB5A, CYB5B, CYB5R3, CYBRD1, CYC1, CYCS, CYFIP1, CYP2S1, CYP51A1, DAD1, DARS1, DBI, DBNL, DCD, DCPS, DCTN1, DCTN2, DDAH1, DDB1, DDC, DDOST, DDX1, DDX17, DDX39B, DDX3X, DDX46, DDX5, DDX6, DECR1, DEK, DENR, DGLUCY, DHCR7, DHRS4, DHX15, DHX9, DIABLO, DIAPH1, DLAT, DLD, DLST, DMBT1, DNAJB1, DNAJB11, DNAJC3, DNM1L, DNM2, DNPEP, DPM3, DPP3, DPP4, DPP7, DPYSL2, DSG2, DSP, DST, DSTN, DTYMK, DUOX2, DYNC1H1, DYNC1I2, DYNC1LI1, DYNLL1, ECH1, ECHS1, EEA1, EEF1A1, EEF1B2, EEF1D, EEF1G, EEF2, EFHD2, EFTUD2, EHD1, EHD4, EHHADH, EIF2AK2, EIF2S1, EIF2S2, EIF2S3, EIF3A, EIF3B, EIF3C, EIF3D, EIF3E, EIF3I, EIF3J, EIF3L, EIF4A1, EIF4A3, EIF4E, EIF4G1, EIF4H, EIF5A, EIF5B, EIF6, ELAVL1, ELOB, ELOC, EMC1, EMC2, EMD, EML4, ENO1, ENSA, EPB41L1, EPB41L2, EPB41L3, EPCAM, EPHX1, EPPK1, EPRS1, EPS15, EPS8, EPS8L2, EPS8L3, ERAP1, ERG28, ERGIC1, ERH, ERLIN2, ERMP1, ERO1A, ERP29, ERP44, ESD, ESYT1, ESYT2, ETFA, ETFB, ETHE1, EVPL, EWSR1, EXOC5, EXOSC6, EZR, F11R, FABP1, FABP2, FABP5, FAF2, FAM114A1, FAM120A, FAM162A, FAM3B, FAM3C, FARSA, FARSB, FASN, FBL, FBLIM1, FBP1, FBXO2, FCGBP, FDFT1, FDPS, FDXR, FEN1, FER1L6, FH, FHL2, FKBP1A, FKBP4, FLII, FLNA, FLNB, FUBP1, FUBP3, FUCA2, FUT3, G3BP1, G3BP2, G6PD, GALC, GALE, GALM, GANAB, GAPDH, GARS1, GART, GATM, GBE1, GBP2, GCLC, GCN1, GDA, GDI1, GDI2, GDPD3, GET3, GFPT1, GGCT, GHITM, GIPC1, GLB1, GLO1, GLOD4, GLRX, GLRX3, GLS, GLUD1, GMDS, GMPPA, GMPPB, GMPR2, GNA11, GNA13, GNAI3, GNB1, GNB2, GNPAT, GOLGA2, GOLGA4, GOLGB1, GOLIM4, GOLM1, GORASP2, GOT1, GOT2, GPA33, GPD1L, GPD2, GPI, GPS1, GPX2, GPX4, GRB2, GRHPR, GSN, GSPT1, GSR, GSS, GSTA1, GSTK1, GSTM2, GSTM3, GSTO1, GSTP1, GTF2I, H1-4, H1-5, H2AC1, H2BC12, H3C12, H4C16, HADH, HADHA, HADHB, HARS1, HDGF, HDHD5, HDLBP, HEBP1, HEBP2, HEXA, HEXB, HGD, HGS, HIBADH, HIBCH, HID1, HINT1, HINT2, HK2, HKDC1, HLA-A, HLA-DRB1, HMGA1, HMGB1, HMGB2, HMGCL, HMGCS1, HMGCS2, HMOX1, HNRNPA1, HNRNPA2B1, HNRNPA3, HNRNPC, HNRNPDL, HNRNPF, HNRNPH1, HNRNPH2, HNRNPH3, HNRNPK, HNRNPL, HNRNPM, HNRNPR, HNRNPU, HNRNPUL1, HNRNPUL2, HP1BP3, HPCAL1, HPGD, HPRT1, HSD17B11, HSD17B12, HSD17B2, HSD17B4, HSDL2, HSP90AA1, HSP90AB1, HSP90B1, HSPA1A, HSPA4, HSPA4L, HSPA5, HSPA8, HSPA9, HSPB1, HSPD1, HSPE1, HSPH1, HTATIP2, HUWE1, HYOU1, IARS1, IARS2, IDH1, IDH2, IDH3A, IDH3B, IDH3G, IDI1, IGF2BP2, IGF2R, IGFBP2, ILF2, ILF3, IMMT, IMPA1, IMPDH2, INF2, INPP4B, IPO5, IQGAP1, IQGAP2, IRGQ, IST1, ITGA3, ITGA6, ITGB1, ITGB4, ITLN1, ITPA, ITPR3, IVD, JPT1, JPT2, JUP, KARS1, KHSRP, KIAA1671, KIF5B, KLC4, KPNA4, KPNB1, KRT1, KRT10, KRT14, KRT18, KRT19, KRT2, KRT20, KRT5, KRT6C, KRT7, KRT8, KRT9, KTN1, LACTB2, LAD1, LAMP1, LAP3, LARS1, LASP1, LBR, LDHA, LDHB, LETM1, LGALS3, LGALS3BP, LGALS4, LIMA1, LIN7C, LLGL2, LMAN1, LMAN2, LMNA, LMNB1, LMNB2, LMO7, LOC102724023, LONP1, LPP, LRBA, LRPAP1, LRPPRC, LRRC47, LRRC59, LRRFIP1, LRTM3, LSM6, LSM7, LSS, LTA4H, LUC7L2, LYAR, LYN, LYPLA1, LYPLA2, LYZ, LZIC, MACROH2A1, MACROH2A2, MAGT1, MANF, MAOA, MAOB, MAP2K1, MAP2K2, MAP2K3, MAP4, MAPK1, MAPRE1, MAPRE2, MARCKS, MARCKSL1, MARK2, MARS1, MAT2A, MAT2B, MATR3, MAVS, MCCC1, MCCC2, MCU, MDH1, MDH2, MGAM2, MIF, MISP, MLEC, MMAB, MME, MMUT, MOGS, MPI, MPST, MRPL12, MRPL13, MRPL22, MRPL44, MRPS2, MRPS22, MRPS5, MT-CO2, MTAP, MTCH2, MTDH, MTHFD1, MTTP, MTX2, MUC13, MUC17, MUC2, MUC3A, MUC6, MVD, MVP, MYH14, MYH9, MYL12B, MYL3, MYL6, MYO15B, MYO18A, MYO1A, MYO1C, MYO1D, MYO6, MYO7B, MYOD1, MYOF, NAGK, NAMPT, NANS, NAP1L4, NAPA, NAPRT, NARS1, NASP, NCKAP1, NCLN, NDRG1, NDUFA10, NDUFA2, NDUFA5, NDUFA7, NDUFA9, NDUFC2, NDUFS1, NDUFS2, NDUFS3, NDUFV1, NENF, NFKB1, NHERF1, NIBAN2, NIPSNAP2, NIT2, NME1, NME2, NNT, NOMO3, NONO, NOP56, NOP58, NPC2, NPEPPS, NPM1, NPTN, NQO1, NQO2, NRBP1, NSDHL, NSF, NSFL1C, NUBP1, NUCB1, NUCLEOLIN, NUDC, NUMA1, NUP93, NUTF2, OAT, OBSCN, OCIAD1, OCIAD2, OCLN, OGDH, OLFM4, OPA1, OTC, OTUB1, OXCT1, P4HA1, P4HA2, P4HB, PA2G4, PABPC1, PABPN1, PACSIN2, PAFAH1B1, PAICS, PAIP1, PAK2, PAPSS1, PAPSS2, PARK7, PARP1, PARP4, PBDC1, PC, PCBP1, PCK1, PCK2, PCMT1, PCNA, PCNP, PDCD10, PDCD4, PDCD6, PDCD6IP, PDHA1, PDHB, PDHX, PDIA3, PDIA4, PDIA6, PDK1, PDLIM1, PDLIM2, PDLIM5, PDXDC1, PDXK, PEBP1, PEPD, PEX11B, PEX19, PFAS, PFKFB2, PFKL, PFKP, PFN1, PGAM1, PGD, PGK1, PGLS, PGM1, PGM3, PGRMC1, PGRMC2, PHB1, PHB2, PHGDH, PHPT1, PIGR, PIK3C2A, PITPNA, PITPNB, PITRM1, PKM, PKP2, PKP3, PLBD1, PLCB3, PLEC, PLIN3, PLOD2, PLOD3, PLPBP, PLS1, PLS3, PLXNB2, PML, PMM2, PMPCB, PNN, PNP, PNPO, POF1B, POR, PPA1, PPA2, PPIA, PPIB, PPIF, PPIL1, PPL, PPM1G, PPP1CB, PPP1R7, PPP2CB, PPP2R1A, PPP2R2A, PPP3CA, PPP4R1, PRDX1, PRDX2, PRDX3, PRDX4, PRDX5, PRDX6, PREP, PRKAA1, PRKAR2A, PRKCD, PRKCSH, PRKDC, PRMT5, PRPF19, PRPF3, PRPF6, PRPF8, PRPS1, PRRC2C, PRXL2A, PRXL2B, PSAP, PSAT1, PSMA1, PSMA3, PSMA4, PSMA5, PSMA6, PSMB1, PSMB2, PSMB3, PSMB4, PSMB5, PSMB7, PSMC1, PSMC2, PSMC3, PSMC4, PSMC5, PSMC6, PSMD1, PSMD11, PSMD12, PSMD13, PSMD14, PSMD2, PSMD3, PSMD6, PSMD7, PSME1, PSME2, PSPC1, PTBP1, PTCD3, PTGES3, PTGR1, PTPRF, PUF60, PXN, PYCARD, PYCR1, PYGB, PYM1, QARS1, QDPR, QRSL1, QSOX1, RAB10, RAB11A, RAB14, RAB18, RAB1B, RAB21, RAB2A, RAB35, RAB3GAP2, RAB5C, RAB7A, RAC1, RACK1, RAD23B, RALA, RALY, RAN, RANBP1, RANBP2, RANGAP1, RAP1B, RAP2C, RAPH1, RARS1, RBBP7, RBM14, RBM25, RBM4, RBM47, RBM8A, RBMX, RBP2, RCC1, RCC2, RCN1, RDH11, REG4, RETSAT, RHOA, RHOF, RHPN2, RIPK3, RNASE1, RNASET2, RNH1, RNMT, RNPEP, ROCK2, RPL10, RPL10A, RPL11, RPL12, RPL13, RPL14, RPL15, RPL17, RPL18, RPL19, RPL22, RPL23, RPL23A, RPL24, RPL26, RPL27, RPL27A, RPL28, RPL3, RPL30, RPL31, RPL32, RPL34, RPL35, RPL36, RPL36AL, RPL38, RPL4, RPL5, RPL6, RPL7, RPL7A, RPL8, RPLP0, RPLP2, RPN1, RPN2, RPS10, RPS11, RPS12, RPS13, RPS14, RPS15A, RPS16, RPS17, RPS18, RPS19, RPS2, RPS20, RPS21, RPS25, RPS27A, RPS3, RPS3A, RPS4X, RPS5, RPS6, RPS6KA1, RPS6KA3, RPS8, RPS9, RPSA2, RRBP1, RSL1D1, RTCB, RTN4, RTRAF, RUVBL1, RUVBL2, S100A10, S100A11, S100A14, S100A4, S100A6, SAE1, SAFB, SAMD9L, SAR1A, SARNP, SARS1, SBDS, SCARB2, SCCPDH, SCD, SCFD1, SCP2, SDCBP, SDCBP2, SDHA, SDHB, SEC11A, SEC13, SEC16A, SEC22B, SEC23A, SEC23IP, SEC24C, SEC31A, SEC61A1, SELENBP1, SELENOH, SEPTIN11, SEPTIN2, SEPTIN7, SEPTIN9, SERBP1, SERPINB1, SERPINB5, SERPINB6, SERPINB9, SERPINH1, SF3A1, SF3A3, SF3B1, SF3B2, SF3B3, SFN, SFPQ, SFXN1, SFXN3, SGPL1, SH3BGRL3, SH3GL1, SH3GLB1, SH3KBP1, SHMT1, SHMT2, SI, SIAE, SKP1, SLC12A2, SLC16A1, SLC16A3, SLC25A10, SLC25A13, SLC25A24, SLC25A3, SLC25A4, SLC2A1, SLC3A2, SLC4A4, SLC5A1, SLC67A1, SLC6A8, SLIRP, SLK, SMARCA5, SMC1A, SMC3, SMIM24, SMS, SND1, SNRNP200, SNRNP70, SNRPB2, SNRPD2, SNRPD3, SNRPF, SNRPN, SNX1, SNX12, SNX2, SNX3, SNX6, SON, SORD, SPAG9, SPATS2L, SPINT1, SPP1, SPR, SPTAN1, SPTBN1, SPTLC1, SQLE, SQOR, SRC, SRI, SRP14, SRP54, SRP68, SRP72, SRP9, SRPRB, SRRM2, SRRT, SRSF1, SRSF10, SRSF2, SRSF3, SRSF6, SRSF9, SSB, SSBP1, SSRP1, ST13, STAM, STARD10, STIP1, STK26, STMN1, STOML2, STT3B, STX7, STXBP3, SUB1, SUCLA2, SUCLG2, SULT1A3, SURF4, SWAP70, SYAP1, SYNCRIP, SYNJ2BP, SYPL1, TACSTD2, TAGLN2, TALDO1, TARDBP, TARS1, TBCA, TBL1XR1, TCOF1, TCP1, TECR, TEP1, TES, TEX264, TF, TFAM, TFF2, TFF3, TFRC, THEM6, THRAP3, TIAL1, TIMM44, TJP1, TJP2, TJP3, TKFC, TKT, TLN1, TM9SF2, TM9SF3, TMED10, TMED2, TMED5, TMED9, TMEM33, TMOD3, TMPO, TMX1, TNPO1, TOMM40, TOMM70, TOP1, TOR1AIP2, TOR3A, TP53I11, TP53I3, TPD52, TPI1, TPM1, TPM3, TPM4, TPMT, TPP2, TPR, TRAM1, TRAP1, TRAPPC3, TRIM25, TRIM28, TRMT10C, TSC22D1, TSPAN8, TST, TTC38, TTLL12, TTN, TUBA1B, TUBA4A, TUBB, TUBB4B, TUFM, TWF1, TWF2, TXN, TXNDC12, TXNDC17, TXNDC5, TXNL1, TXNRD1, UBA1, UBA6, UBE2K, UBE2L3, UBE2N, UBR4, UBTF, UCHL3, UFL1, UGDH, UGGT1, UGP2, UGT1A10, UGT2B17, UMPS, UNC45A, UPF1, UQCRB, UQCRC1, UQCRC2, UQCRFS1, UQCRH, USH1C, USO1, USP14, USP5, USP7, USP9Y, VAMP3, VAPA, VAPB, VARS1, VASP, VAT1, VBP1, VCL, VCP, VCPIP1, VDAC1, VDAC2, VDAC3, VIL1, VILL, VNN1, VPS26A, VPS28, VPS29, VPS35, VPS4B, VSNL1, VTA1, VWA5A, WASF2, WASHC2C, WASL, WDR1, XPNPEP1, XPO1, XRCC5, XRCC6, YARS1, YBX1, YKT6, YWHAB, YWHAE, YWHAH, YWHAQ, YWHAZ, ZYX, ZZEF1
